Paper: PMC8972994
Source: Rummagene, which extracts columns of genes from supplementary tables. Genes are given as human symbols even where the study used another organism, and not in the table's order.

Column: goab014.nxml--G
Caption: surgically resected specimen, revealed that CTNNB1 and NFE2L2 mutations were the significant oncogenic mutations (**Table 1**)  Somatic mutations revealed by whole-exome sequencing in this case-studyLRIT3MBNL1RNF31PER1ATP1A1NFE2L2WRNGREB1PKHD1ZNF582DBF4CDHR3AVL9WNK1SETD2DCAKDCTNNB1ZNF544TRIM16SPRED1CPA4ZEB1MBD1AASSRNF34FNDC3BFAT3ZNRF3MACF1LRP1BPJA2EZH1SPTAN1
Genes (33): AVL9, FNDC3B, ATP1A1, ZNRF3, ZNF582, ZEB1, SPRED1, MBNL1, DBF4, WRN, MACF1, SPTAN1, GREB1, LRP1B, CDHR3, PJA2, MBD1, TRIM16, CTNNB1, PKHD1, CPA4, DCAKD, SETD2, EZH1, LRIT3, ZNF544, RNF31, RNF34, FAT3, WNK1, PER1, NFE2L2, AASS
